Paper: PMC13794380
Gene lists read by software from the paper's tables and supplementary files (Rummagene). Names were converted to human gene symbols, whatever the organism studied; row order is not kept.

Column: v1.xml-Table_11-IO
Genes (5): THPO, SLC7A4, BMP6, MLC1, FUT1
